Paper: PMC10264785
Gene lists read by software from the paper's tables and supplementary files (Rummagene). Names were converted to human gene symbols, whatever the organism studied; row order is not kept.

Column: fphar-14-1173542.pdf-5-Gene
Genes (5): ABCB4 ATP8B1 ATP7B ABCB11 ABCC2
